Gene lists read by software from the paper's tables and supplementary files (Rummagene). Names were converted to human gene symbols, whatever the organism studied; row order is not kept.

Genes (443): ABHD5, ACACA, ACO1, ACSF2, ACSF3, ADGRG3, AHCY, AKR7L, ALDH5A1, ALG3, AMPD2, ANKRD13B, ANTXR1, APEX1, ARHGAP11A, ARPP19, ASPM, ATAD5, ATG10, AURKA, AURKB, BCAT1, BCCIP, BCKDK, BID, BIRC5, BLM, BLMH, BLTP3A, BMP1, BRCA2, BRI3BP, BTBD2, BUB1, BUB1B, BZW2, C17orf75, C19orf44, C4orf33, C5, CACUL1, CARM1, CCDC14, CCDC34, CCDC57, CCNB1, CDC20, CDC25A, CDC25C, CDC45, CDC7, CDCA2, CDCA3, CDCA5, CDCA7L, CDCA8, CDK1, CDK2AP1, CDK4, CDKN3, CENPH, CENPI, CENPN, CENPP, CENPU, CENPV, CENPW, CEP55, CFAP119, CHAF1B, CHCHD3, CHEK1, CHST2, CHTF18, CHURC1-FNTB, CKAP2, CKAP2L, CKS1B, CKS2, CLSPN, CNIH1, CNIH2, COMMD3-BMI1, COPS3, CORO1C, COX5A, CREB3L4, CS, CSTPP1, CTPS1, DBN1, DDIAS, DDX39A, DHFR, DHRS11, DRC8, DROSHA, DSCC1, DSN1, DTL, DTWD1, DYNC2I2, DYNC2LI1, DYRK3, E2F3, EFTUD2, EIF2AK4, EIF4A3, EME1, EMID1, ENOX1, EPB41L2, ERCC6L, ERH, ERI2, ESCO2, ESD, ESPL1, EXO1, EXTL2, FAIM, FAM229B, FANCA, FANCB, FANCD2, FANCI, FANCL, FASN, FBXL2, FEN1, FIGNL1, FIRRM, FKBP7, FN1, FPGS, FSTL1, G6PC3, GAS2L3, GEN1, GINS1, GINS3, GK3, GLA, GMNN, GMPS, GNB4, GOT2, GRAMD4, GSR, GSTCD, GSTP1, GTF3C5, GTF3C6, GTSE1, H1-0, HACD1, HADH, HAUS1, HAUS5, HAUS6, HBEGF, HDGF, HELLS, HEMGN, HILPDA, HMGB3, HMGCS1, HMGN5, HMGXB4, HMMR, HPRT1, HPS4, HROB, IFT56, IFT81, IGFBP7, IL1A, IL9R, INA, INCENP, IPO5, JUP, KIF11, KIF15, KIF18A, KIF18B, KIF20A, KIF23, KIF24, KIF2C, KIF4A, KIF7, KMO, KNSTRN, KNTC1, KPNA2, KPTN, LGALSL, LIF, LMNB2, LRFN4, LRRC38, LRRC59, LSM2, MAD2L1, MASTL, MATCAP1, MATCAP2, MBOAT2, MCM10, MCM4, MCM6, MCM7, MCM8, MCUR1, MELK, METTL22, MFGE8, MFSD2A, MIS18BP1, MORN2, MPDU1, MPZL1, MRPL15, MRPL16, MRPL19, MRPL37, MRPL45, MRPL48, MS4A4A, MSR1, MTBP, MTCH2, MTFR2, MTHFD1L, MYL6B, MYO19, NASP, NBEA, NCAPG, NCAPG2, NCAPH, NDC1, NDST1, NDUFAF6, NDUFB6, NDUFB8, NEK10, NEK2, NEK4, NEXN, NLN, NME4, NT5C2, NT5DC2, NUCB2, NUF2, NUP155, NUP93, NUSAP1, OCRL, OIP5, OPN3, ORC1, ORC6, OSTC, PABIR2, PALM2AKAP2, PAPSS2, PAQR3, PARP2, PARPBP, PCGF1, PCGF6, PDE10A, PDLIM1, PDLIM7, PDSS1, PFAS, PFDN6, PGM2, PHF7, PHGDH, PIDD1, PIGQ, PLAUR, PLK4, PLXNB2, PM20D2, PNPO, POC1A, POLD2, POLE, POLQ, POLR2D, POLR2K, POMP, PPP1R14B, PRIM2, PRMT5, PRPF19, PRR11, PSMA3, PSMA6, PSMB2, PSMD1, PSMD14, PSMF1, PSMG2, PTBP1, PTPN14, PTPRS, PUS10, QTGAL, RACGAP1, RAD18, RAD51, RAD51AP1, RAD54L, RAD54L2, RBBP7, RBBP8, RCAN1, RCC1, RFC2, RFWD3, RNASEH2A, RNASEH2B, RRM1, RRP12, RUMY1, RWDD4, SAAL1, SACK1D, SANBR, SCD, SCLT1, SEC61A2, SEMA7A, SFXN2, SH3PXD2B, SH3RF1, SHCBP1, SHISA2, SHMT1, SIAH1, SKA3, SLC1A4, SLC1A5, SLC25A15, SLC29A1, SLC31A1, SLC35D4, SLC43A3, SLC7A5, SLIRP, SMC2, SMCO4, SMPD3, SMPD4, SNRNP25, SNRPB2, SNX5, SPAG16, SPAG5, SPATA7, SQLE, SREBF2, SSRP1, ST18, STAC, STIL, STK3, STRADA, STRIP2, SUMO3, SV2A, SVBP, SYCE2, TAF4B, TANC1, TBC1D19, TBXAS1, TCERG1, TCP1, TFRC, THOC1, THOC5, TICRR, TIMELESS, TIMM17A, TIMM50, TKT, TLN2, TM7SF3, TMEM237, TMEM39B, TMEM44, TMEM97, TMEM98, TMIGD3, TOP1MT, TOP2A, TOPBP1, TOX2, TPX2, TRAIP, TRIP13, TROAP, TSC22D1, TTC28, TTC7B, TTF2, TTK, TUBG1, TXNL1, TXNRD1, UBE2C, UBR7, UNG, USP14, VANGL2, VARS1, VDAC1, VEGFA, WDHD1, WDPCP, WDR31, WEE1, WWOX, XRCC2, XXYLT1, XYLB, ZBED3, ZC3H7B, ZCRB1, ZDHHC4, ZFAND5, ZFP1, ZNF704, ZNF706, ZWILCH, ZWINT
Column: Table_2.xlsx-both_up-TIPIN
Caption: genes that vary in the same direction in the two models are available in **Supplementary Table 2**  Click here for additional data file

Genes (390): ABTB1, ADGRE5, AGFG2, AGTRAP, AIM2, AKAP10, AKAP13, AKR1E2, AMIGO2, ANKRD12, ANKRD44, ANKRD6, ANTXR2, ARHGAP25, ARHGAP30, ARHGEF1, ARHGEF11, ARPC4-TTLL3, ASB13, ATP10A, ATP2B1, ATP8B2, ATRN, AVL9, BACH2, BBS9, BCL11B, BCL2, BIN1, BIRC3, BLTP1, BMAL1, C16orf54, CAMK4, CAP1, CARD11, CAST, CBX7, CCDC88C, CCL5, CCM2, CCNL2, CCR7, CCSER2, CD247, CD27, CD46, CD52, CD53, CD6, CD8A, CDC14A, CDKN1B, CDKN2AIP, CERK, CFLAR, CHIC1, CISH, CLEC2D, CMTM4, CORO1A, CREBL2, CREBRF, CRLF3, CSGALNACT1, CTDSP2, CTSW, CXCR6, CYB561D1, CYTIP, DAPP1, DCAF5, DCUN1D3, DDX60, DENND1C, DGCR2, DGCR6L, DGKA, DGKD, DHRS3, DNAJB1, DNAJC5, DOCK11, DSTYK, DYRK2, EEIG1, EIF4E3, ELK3, EML5, ENTPD5, EPB41, ERRFI1, ETS1, EXOC8, FAM13A, FAM184A, FAM78A, FAS, FBXL14, FBXL3, FBXO9, FCHO2, FGD3, FOXO4, FOXP1, FOXP3, FRAT1, FYN, GADD45B, GALT, GBP2, GBP3, GBP6, GIMAP1-GIMAP5, GIMAP4, GIMAP6, GIMAP7, GIMAP8, GLCCI1, GLG1, GLIS3, GON4L, GPR183, GPR52, GPR68, GPRIN3, GZMB, HAPSTR1, HBP1, HEATR5A, HECA, HERPUD2, HIVEP2, HOOK1, HS3ST3B1, IFNGR1, IGFLR1, IL11RA, IL16, IL18BP, IL18R1, IL21R, IL23R, IL6R, IL7R, INPP4B, INPP5K, IPCEF1, IRF3, IRF9, ISG15, ITGA6, ITGAL, ITGB2, ITK, ITPKB, JAK1, JAK3, JAKMIP1, KAT6A, KCNA3, KHNYN, KIAA0040, KIDINS220, KIFC2, KLF2, KLF3, KLHL28, KLRB1, KLRC1, KLRC2, KLRC3, KLRC4-KLRK1, KLRD1, LAG3, LAPTM5, LEMD2, LEPROTL1, LFNG, LIMD2, LIME1, LIPA, LLGL2, LMBR1L, LNPEP, LONP2, LONRF3, LSP1, LTB, MADD, MAML2, MAP3K3, MAST3, MCL1, MDFIC, ME1, MGAT1, MGAT5, MINK1, MLLT3, MON2, MSS51, MTMR14, MTMR3, MTSS1, MYCBP2, MYH9, MYO1F, NABP1, NCOA3, NDFIP1, NFKBIZ, NFRKB, NKG7, NLRC5, NMB, NPFF, NR1D1, NR1D2, OAS1, OAS2, OCEL1, ORAI1, OTUD1, OTUD5, PARP10, PARP8, PCF11, PCGF5, PCNX1, PCSK7, PDE4B, PDPK1, PHACTR2, PHF1, PIK3R5, PIM2, PIP4K2A, PLA2G4B, PLAG1, PLCL2, PNRC1, PPFIBP2, PPP1R13B, PPP1R3B, PPT1, PPTC7, PREX1, PRKCD, PRKX, PSTPIP1, PTBP3, PTCH1, PTGIR, PTPRC, PYGB, RAB22A, RABGAP1L, RALGAPA2, RALGAPB, RAMP1, RAPGEF6, RASA1, RASA3, RASAL3, RASGRF2, RASGRP3, RASSF2, RASSF5, RBL2, RCAN3, RGS14, RGS2, RHOF, RNF145, RNPEPL1, RORA, RSBN1, RSRP1, S100A10, S1PR1, S1PR4, SAFB2, SAMD9L, SAMHD1, SARAF, SCML4, SDF2, SEC22C, SEMA4D, SERINC1, SERPINB9, SESN1, SFI1, SFT2D2, SFXN3, SGMS1, SH3BGRL3, SH3GL1, SHISA5, SLC25A27, SLC25A45, SLC44A2, SLC9A9, SLCO3A1, SLFN12, SLFN12L, SMAP2, SNAP23, SNRK, SNX25, SNX27, ST6GAL1, ST8SIA1, STAT1, STAT4, STIM2, STK10, STK38, STK4, STX2, STX4, STXBP3, SUN2, SUSD6, SYNE3, SYNRG, TBC1D10C, TBXA2R, TCP11L2, TECPR1, TGFBR1, TGFBR2, TGFBR3, THEMIS, TIPARP, TIPE2, TLE2, TMC4, TMC6, TMC8, TMEM129, TMEM229B, TMEM43, TMEM64, TMEM71, TMEM87B, TMOD4, TMTC2, TNFRSF14, TNFRSF25, TNIK, TNIP1, TP53I13, TPCN1, TPRG1L, TRAF1, TRAF3IP3, TSC22D4, TSPAN32, TTC13, TXK, U2AF1L4, UBE2B, VASP, VIPR1, VOPP1, VPS54, XKRX, XYLT2, YPEL2, YPEL3, YTHDC1, ZBP1, ZBTB2, ZBTB37, ZBTB4, ZBTB40, ZBTB49, ZBTB7B, ZBTB9, ZC3H12A, ZC3H12D, ZCCHC18, ZNF169, ZNF274, ZNF276, ZNF467, ZNF740, ZNFX1
Column: Table_2.xlsx-both_down-KIF1B
Caption: genes that vary in the same direction in the two models are available in **Supplementary Table 2**  Click here for additional data file

Genes (285): ABCA1, ABHD5, ACER3, ACVR2B, ADGRA3, ADGRG3, AFF1, AFF2, AK8, ALDH5A1, AMOT, AMOTL1, ANGPT1, ANKRD28, ANO6, ANXA3, ARHGAP23, ARHGAP24, ARHGAP32, ARID2, ARL11, ARRDC4, ATAD5, ATP2A1, ATP8B4, ATRNL1, B4GALT6, BAHCC1, BANK1, BCL11A, BEND5, BEND6, BLK, BLM, BLNK, BLOC1S6, BMP2K, BST1, BTBD3, BTK, C17orf75, CALML4, CAPG, CCDC14, CCDC57, CCR9, CD180, CD1D, CD22, CD34, CD38, CD79A, CDK18, CEP70, CHSY1, CIB2, CLEC11A, CNIH2, COL5A1, CPNE2, CPXM1, CREB3L4, CSF1R, CSF2RA, CSF2RB, CSF3R, CST3, CSTA, CTSG, CYBB, DAB2, DACH1, DAPK1, DMBT1, DMC1, DMD, DMXL2, DNAJB4, DOCK1, DOCK7, DOK3, DUSP6, E2F7, EBF1, EEIG2, EEPD1, EMILIN2, ENAH, EPCAM, ERG, ETV5, EVPL, F13A1, FAM221A, FAM91A1, FAR2, FARP1, FCGR2A, FCRLA, FECH, FER, FGF11, FGFR1, FHL2, FLT1, FLT3, FN1, FNBP1L, FSD1L, FSTL1, GAB1, GAB2, GAPT, GAS7, GATA2, GATM, GCNT1, GGH, GLB1L, GOLGA8O, GOLGA8R, GPR137C, GRAMD1C, GRK3, GSR, HBEGF, HCK, HIP1, HYI, ICA1L, IFITM10, IGF2BP3, IL13RA1, IL17RE, INA, IRS1, ITGA2, KCNRG, KIT, KYNU, LAIR1, LAMC1, LGALSL, LHFPL2, LILRA1, LILRA2, LILRB2, LILRB3, LIPC, LMO2, LPCAT2, LRRC25, LRRK1, LTBP1, LYL1, LZTFL1, MAP7D3, MCTP1, MED12L, MEF2C, MELTF, METTL22, MGST1, MGST2, MLLT11, MOB3B, MPEG1, MPO, MS4A3, MS4A4A, MSR1, MTCL2, MTMR2, MYO15B, MYO1B, MYOF, NFE2, NFIX, NLRP3, NME4, NUCB2, OCRL, OLFML2B, OR2W3, ORAI2, P2RY1, PAPSS2, PCDHB10, PCDHB13, PCDHB15, PCDHB9, PDE1B, PDE9A, PELI2, PIDD1, PIK3R6, PIP5K1B, PLCG2, PLEKHO1, PLSCR1, PLTP, PM20D2, PROM1, PRRG4, PRUNE2, PTBP2, PTGS1, PYGL, RAB15, RAB31, RAPGEF5, RBFOX2, RGS18, RIN2, RNASE2, RNASE3, RNF150, RNFT2, RUSC2, SEC31B, SERPINF1, SHANK1, SIGLEC10, SLC11A1, SLC15A2, SLC27A2, SLC35F6, SLC35G2, SLC6A20, SLCO4A1, SMIM3, SMPDL3A, SNX10, SOCS4, SORT1, SPAG9, SPATA7, SPI1, SPNS3, SPRY2, SRCAP, ST3GAL6, STAG3, STAU2, SULT1A2, SYK, TAF4B, TBC1D19, TBC1D8, TBC1D9, TBXAS1, TCF7L2, TFEC, TIMELESS, TM7SF3, TMEM44, TNS3, TOPBP1, TREML2, TRIM24, TRIM41, TRPM2, TTC28, TXLNB, UBE2E2, UBE2I, USP30, USP54, VANGL1, VAT1, VCAN, WDFY3, WDFY4, XXYLT1, YPEL4, ZDHHC15, ZDHHC23, ZDHHC4, ZFHX3, ZNF280D, ZNF57, ZNF618, ZP1, ZRANB1, ZSWIM4
Column: Table_6.xlsx-both_up_GSE117165-SETBP1
Caption: from GSE48558. GEP from the tPTEN-/- mouse genetic T-ALL model was obtained from GSE39591 (1**6**)  Click here for additional data file

Genes (199): ABHD14A, ABHD6, ACAA1, ACAD10, ACADSB, ACAN, ACP6, ACSL5, ACTN3, AKR1E2, ALAD, ALDH1B1, ALDH1L1, ALKBH2, AMIGO1, AMMECR1, ANXA5, APBA3, ARL10, ARL15, B3GNT9, BCS1L, BTD, CCND2, CCR10, CD247, CD5, CD6, CHORDC1, CNTNAP1, COMMD1, CRELD1, CYB5R1, DECR1, DHODH, DHRS13, DNAI3, DOK2, DOK7, DSEL, DTD1, DUSP19, DYNLT3, DZIP3, EDF1, ELMOD3, ENDOG, ESRRA, FAM120B, FAM162A, FAM185A, FAM50A, FBXO2, FBXO42, FBXO9, FTSJ1, GADD45GIP1, GALNT10, GGA2, GGT7, GHDC, GIMAP7, GIMAP8, GLS2, GPR62, GRWD1, GSTK1, HAX1, HDDC3, HR, IFRD2, IFT54, IGFBPL1, IL12RB2, IL23R, IL2RA, IL5RA, INSL6, ISG20, ISOC1, ITPKB, KBTBD4, KCTD11, KIFC2, KLHL22, KLHL32, LDAF1, LIMA1, LINS1, LONP2, LRRN3, LSM10, LSR, LTA4H, LTK, MAGEE1, MAP3K12, MAP3K13, MATN2, MCOLN2, MCOLN3, ME1, METTL16, MFNG, MICAL2, MIPOL1, MKX, MOGS, MPI, MRFAP1L1, MRM3, MRPS25, MTFP1, NACAD, NHLRC1, NIPAL3, NMRAL1, NOBOX, NPRL2, NRCAM, NSMCE1, NUGGC, OAS1, OGDH, OGFOD1, OTUB2, OVCA2, OXNAD1, P2RY10, PCYOX1L, PDSS2, PDXK, PDZD4, PECR, PELI3, PLA2G4B, PLA2G4C, PLD2, PLOD3, PLPP2, POLR1E, PPARD, PPP1R13B, PREPL, PRMT2, PRR5-ARHGAP8, PTPRCAP, PTRH1, PYGB, RAB6B, RAPSN, RARS2, RASAL3, RASGEF1A, REXO2, RHOF, RLIG1, RRS1, SCIN, SEL1L3, SERGEF, SGF29, SGSM3, SKAP1, SLC7A6, SMPD1, SNX25, SPEF2, SRD5A1, ST6GALNAC6, ST8SIA1, STAT6, SYNM, THAP11, THAP2, TIMMDC1, TKFC, TMCC3, TMEM107, TMEM129, TMIE, TNFRSF25, TNFSF10, TPGS1, TRADD, TSPAN31, TUBD1, TXNRD2, UBA52, WDR46, WDR55, XKRX, YARS2, ZBTB40, ZFP28, ZNF32, ZNF780A, ZNF786, ZSWIM5
Column: Table_6.xlsx-both_down_GSE117165-LYAR
Caption: from GSE48558. GEP from the tPTEN-/- mouse genetic T-ALL model was obtained from GSE39591 (1**6**)  Click here for additional data file

Paper: PMC7680901
